Paper: PMC11127269
Source: Rummagene, which extracts columns of genes from supplementary tables. Genes are given as human symbols even where the study used another organism, and not in the table's order.

Column: main.nxml-Table_1-Genes
Genes (6): GAPDH TAC3 ESR1 OPRK1 TACR3 PDYN
